Paper: PMC9483793
Source: Rummagene, which extracts columns of genes from supplementary tables. Genes are given as human symbols even where the study used another organism, and not in the table's order.

Column: main.nxml--Gene_name
Caption: In CCA, the actin cytoskeleton network is impaired at several different levels (**Table 2**)  List of altered genes in actin cytoskeleton regulation during cholangiocarcinogenesis generated based on the KEGG signaling pathway “Regulation of actin cytoskeleton” (hsa04810). If not indicated otherwise, expression levels are in relation to benign/normalACTBproteinACTN1ACTN4APCARAFARP3BAIAP2BRAFCDC42RNACRKLCXCL12CXCR4EGFRERK1ERK2EZRF2FAKFGF10FGFR2FGFR4FLNAITGA6ITGB1RNA,proteinITGB3ITGB4ITGB6KNG1KRASLIMK1MAPK3MEK1MEK2MYL9NRASPDGFAPDGFBPDGFCPDGFDPDGFRAPDGFRBPIK3CAPIK3CBPIK3R1PPP1CBPPP1R12APXNRAC1RAF1RHOAROCK2SOS1SRCTIAM1VAV1VCLWAVE3
Genes (55): ACTB, ACTN1, ACTN4, APC, ARAF, BAIAP2, BRAF, CDC42, CRKL, CXCL12, CXCR4, EGFR, EZR, F2, FGF10, FGFR2, FGFR4, FLNA, ITGA6, ITGB1, ITGB3, ITGB4, ITGB6, KNG1, KRAS, LIMK1, MAP2K1, MAP2K2, MAPK1, MAPK3, MYL9, NRAS, PDGFA, PDGFB, PDGFC, PDGFD, PDGFRA, PDGFRB, PIK3CA, PIK3CB, PIK3R1, PPP1CB, PPP1R12A, PTK2, PXN, RAC1, RAF1, RHOA, ROCK2, SOS1, SRC, TIAM1, VAV1, VCL, WASF3
